Source: Rummagene, which extracts columns of genes from supplementary tables. Genes are given as human symbols even where the study used another organism, and not in the table's order.

Genes (872): A1BG, ABCF2, ABI2, ABTB2, ACACB, ACAT1, ACTBL2, ACVR2B, ADAM22, ADAMTS4, ADCY10, ADGRF5, ADGRG2, ADGRV1, ADH4, ADRM1, AFTPH, AGAP3, AGPAT4, AGR2, AKAP14, AKAP19, AKAP7, ALB, ALDH1A3, ALPK2, ANK2, ANKAR, ANKFY1, ANKRD42, ANKRD61, ANTKMT, AP1M1, AP3B2, APBB1, APOA2, APOA4, APOB, APOC1, APOC2, APOE, APOF, APOL1, ARFGAP1, ARID1B, ARIH2, ARK2N, ARSK, ASB8, ASCC3, ASPN, ATG4D, ATG9A, ATP11B, ATP13A2, ATP2B3, ATP6V1D, ATRN, AWAT1, AZIN1, B2M, B3GALNT1, B3GALT2, B9D2, BAALC, BABAM2, BAD, BAIAP3, BARHL1, BCAM, BEND4, BMAL1, BNIPL, BRCA2, BRPF1, BRPF3, BSPRY, BTD, BTRC, BUD31, C15orf40, C1QA, C1R, C1S, C2, C2CD3, C2orf68, C5, C6, C6orf120, C8A, C9, CA1, CA2, CABP4, CACNA1F, CACNA2D4, CACNB2, CACNB3, CACNG1, CACNG4, CACTIN, CALD1, CALHM1, CALHM6, CAMP, CAMSAP1, CAMTA1, CAND2, CAPZB, CARM1, CBFA2T3, CBLB, CBX5, CBY1, CC2D1B, CCDC12, CCDC167, CCDC17, CCDC196, CCL5, CCNC, CCNDBP1, CCNF, CCNK, CCR10, CCT3, CD14, CD160, CDAN1, CDC123, CDC27, CDK5RAP2, CELSR3, CEP44, CEP85L, CETP, CFAP36, CFAP73, CFAP97, CFB, CFHR2, CFHR4, CFHR5, CFI, CGREF1, CHAD, CHRNA2, CHRNB2, CHUK, CIAO1, CIITA, CKMT2, CLASP1, CLIP3, CNDP1, CNNM2, CNRIP1, CNTNAP2, CNTRL, COA5, COA7, COG4, COL11A2, COL17A1, COL19A1, COL4A2, COL4A4, COL6A2, COL6A3, COL9A1, COLEC11, COQ8A, CPB2, CPNE2, CPNE6, CPSF4L, CREB5, CRKL, CSF3, CSMD2, CST3, CTBP2, CTSB, CTTNBP2, CUL1, CYB561A3, CYCS, CYP2A7, CYP3A4, CYP3A5, CYTH2, DALRD3, DCP1A, DDTL, DDX19B, DENND2D, DGKA, DGLUCY, DHRS4L2, DHX15, DHX33, DIABLO, DIO1, DLAT, DLGAP4, DMAP1, DMPK, DNAAF1, DNAH8, DNAL1, DNASE1, DNASE1L2, DOCK5, DOK6, DRC3, DSCAML1, DTHD1, DTNA, DUOX1, DVL3, DYNC1H1, DYNLT1, DYRK1A, DYSF, EBF1, EGFR, EHD3, EHD4, EIF2B2, EIF2B4, EIF2S2, EIF4ENIF1, EIF5B, ELMO2, ELOVL2, EMSY, ENAH, ENDOG, ENKUR, ENO1, ENTPD3, EPB41L1, EPG5, EPHX1, ERAP2, ERCC6L, ESYT1, EXTL2, F2R, FAIM, FAM168B, FAM234A, FAM90A1, FANCC, FANCD2OS, FARSA, FAS, FBLN1, FBRSL1, FBXL13, FBXL15, FBXO24, FBXO46, FCGBP, FCN3, FCRL5, FERMT3, FGD1, FGFR1OP2, FHL2, FICD, FILIP1L, FKBP1A, FKBP4, FLNA, FLOT2, FNDC5, FOSL1, FOXP4, FRMD5, FSD1L, FSIP2, FZD6, GABPB2, GAPDH, GATAD2A, GBP5, GDAP1L1, GIMAP1, GIPC3, GLDC, GLTPD2, GNA11, GNA12, GNA14, GNAO1, GNG13, GOLPH3L, GP5, GPANK1, GPR155, GPR179, GPR18, GPR34, GRAMD2B, GRID2IP, GRIN2D, GRPEL2, GSDME, GSE1, GTF3C3, HACD4, HBD, HBS1L, HDAC5, HECTD1, HECTD3, HEMGN, HIF1AN, HIF3A, HIP1, HIPK3, HIRA, HOXB2, HP, HPX, HRH2, HROB, HSD11B1, HTRA2, HYAL2, ICAM1, IER5L, IFI44L, IFITM3, IFNAR1, IFNG, IFNW1, IFT57, IGF2, IGF2BP2, IGFALS, IGSF9B, IL21, IL5, ILK, IMP3, IMPDH2, INPP5E, INTS1, INTS14, INTS3, INVS, IRS1, ITIH1, ITIH2, ITIH4, JCHAIN, KALRN, KANK1, KATNA1, KATNIP, KBTBD4, KCMF1, KCNA6, KCNAB3, KCNH1, KCNH8, KCNJ10, KCNJ9, KCNMA1, KCNQ1, KCNQ3, KCTD4, KDM3A, KDM5B, KDM5C, KDM8, KIAA1143, KIAA1191, KLC2, KLF11, KLRD1, KNOP1, KRI1, KRT17, KSR2, LBP, LCMT2, LCP1, LDHAL6A, LDHB, LIN54, LIX1L, LPAR6, LRCH1, LRR1, LRRC24, LRRC4B, LRRC8B, LRRN4, LUC7L2, LYG2, LYVE1, LYZ, M1AP, MAB21L2, MACROD2, MACROH2A2, MAK, MAMDC2, MAN2B2, MAP3K19, MAP3K20, MAP4, MAP7D3, MAPRE3, MAVS, MBL2, MBNL3, MCAM, MCUB, MCUR1, MDN1, ME3, MED11, MEGF11, MEGF8, MFSD2B, MFSD6, MKNK2, MLLT11, MMP21, MNS1, MON2, MORF4L1, MPG, MPL, MPPED2, MRFAP1, MROH8, MRPL38, MRPL43, MRPS7, MSL3, MTCP1, MTFR1, MTHFD1, MYBPC2, MYH9, MYO5B, MYOM2, MYRIP, N4BP3, NAAA, NAV2, NBEA, NCAM1, NCOR1, NDST1, NDUFB9, NDUFV2, NEDD9, NFATC1, NKIRAS1, NKPD1, NMNAT3, NMT1, NOS1, NPHP3, NRG4, NRXN3, NT5C, NTRK2, NTSR1, NUBP2, NUDT10, NUDT11, NUP155, NUP160, NUP210L, OAS3, OGN, OMD, OR52B6, OR5K2, ORAI1, ORM2, OSMR, P2RX1, P2RX2, PALLD, PAPPA, PAQR3, PARP2, PARP6, PARP9, PATL2, PCGF3, PDIA3, PDPR, PDZD2, PEA15, PEAK1, PER1, PERM1, PEX10, PEX12, PEX2, PEX26, PEX39, PF4, PFN1, PGGHG, PHC2, PHF1, PHF19, PHGR1, PHKG1, PI16, PIKFYVE, PIP5K1C, PISD, PITPNM2, PKD1, PKLR, PKMYT1, PLAT, PLD3, PLOD3, PLPP5, PLTP, PLXDC1, PMCH, PML, PNMA5, PNMA8B, POLD1, POM121, POP5, POU2F1, PPBP, PPHLN1, PPP1R10, PPP1R12B, PPP2R1A, PPP2R3C, PPWD1, PRB1, PRB2, PRB4, PRDM11, PRDM16, PRDX1, PRDX2, PRG4, PRH2, PRKCZ, PRKDC, PROZ, PRPF40B, PRPH2, PRSS37, PSMC4, PSMF1, PTCHD1, PTEN, PTPN14, PTPN2, PTPRK, PWWP2A, PXMP2, PYGM, PYGO2, RAB5B, RAB6B, RAD51, RAD9A, RALGAPB, RAMAC, RANBP1, RANBP10, RANBP3, RAPGEF2, RASGRP3, RASIP1, RBL1, RBM4, RBM41, RBP4, RCOR3, RECQL4, RERE, RET, REV3L, RFFL, RFPL1, RGS17, RGS2, RHOH, RMND1, RNF169, RNF25, RNF41, RNMT, RNPEPL1, ROCK2, RORA, RPGR, RSKR, RSU1, RTN4, RUNDC3B, SAA4, SAMD11, SAMD4B, SART3, SATB2, SBK1, SCLT1, SCN3A, SCN3B, SCRN1, SDCBP, SEC16A, SEC22B, SEC31B, SEC61A1, SEC63, SELENOP, SENP8, SERAC1, SERPINA3, SERPINA5, SERPINF1, SERPINF2, SERPING1, SESN3, SETD9, SFRP4, SFXN3, SGMS1, SGPP1, SH3GL3, SHBG, SHQ1, SHTN1, SIGIRR, SIGLEC15, SIK2, SIK3, SIPA1L3, SIRT1, SKIL, SLAMF1, SLAMF8, SLC11A2, SLC16A11, SLC16A14, SLC16A6, SLC16A8, SLC22A23, SLC22A7, SLC23A2, SLC24A2, SLC25A12, SLC25A15, SLC25A3, SLC25A4, SLC29A2, SLC30A7, SLC30A9, SLC35B1, SLC35F4, SLC35G6, SLC37A2, SLC38A4, SLC39A7, SLC44A1, SLC4A1, SLC4A11, SLC52A1, SLC5A2, SLC60A1, SLC6A4, SLC8A3, SLC9A3, SLC9B2, SLCO3A1, SLFN13, SLIT3, SMAD4, SMARCC2, SMARCD1, SMIM18, SMIM3, SMPDL3B, SNAI3, SNAP23, SNAPC3, SNRPA, SNRPD1, SNU13, SNX22, SORCS2, SOX12, SP140, SP4, SPA17, SPATA2, SPDYE6, SPECC1L, SPMIP6, SPON1, SPOP, SPTBN5, SRMS, SRRM5, SRSF10, STAR, STARD3NL, STK11IP, STRBP, STRN3, SUFU, SULF2, SUPT6H, SYP, TACR1, TAGAP, TBC1D8, TCF7L1, TCF7L2, TDP1, TECPR2, TEDDM1, TELO2, TEX14, TEX2, TEX38, TF, TFIP11, TFRC, TGFB1I1, TGFBI, TGFBR1, THAP3, THBS1, TIAM2, TICRR, TIGD7, TIMM9, TIMP3, TLCD1, TLN1, TLR9, TMEM109, TMEM123, TMEM131, TMEM132D, TMEM139, TMEM150C, TMEM204, TMEM254, TMEM60, TMEM80, TNF, TNFRSF13B, TNFRSF1B, TNS1, TOMM34, TOMM70, TP53I11, TP53INP1, TRAFD1, TRAPPC4, TREML1, TREML2, TRIM26, TRIM46, TRIM54, TRIM58, TRIM62, TRIM65, TRIM66, TRIP10, TRMU, TSBP1, TSC22D4, TSFM, TSLIG2, TSNAXIP1, TSPAN1, TSPAN5, TSPEAR, TSPO2, TSPYL2, TTC1, TTN, TTYH1, TTYH3, TXNDC9, TYW1, U2AF1L4, UBA5, UBA7, UBE2K, UBE3B, UBFD1, UBN1, UBR2, UBXN6, UNC13A, USF3, USP14, USP5, USPL1, UTP20, VASN, VAV3, VEPH1, VIPR1, VKORC1L1, VN1R1, VPS35L, VPS4B, VSTM4, WDFY2, WDFY3, WDR19, WDR20, WDR55, WDR6, WDR88, WDR90, WNT3, WNT8B, XIAP, XPNPEP3, XPO5, YPEL2, ZAN, ZBTB8A, ZC3H4, ZDHHC17, ZKSCAN7, ZNF132, ZNF185, ZNF227, ZNF233, ZNF24, ZNF296, ZNF30, ZNF319, ZNF345, ZNF497, ZNF513, ZNF517, ZNF589, ZNF614, ZNF621, ZNF674, ZNF750, ZNF772, ZNF780B, ZNF829, ZNF837, ZNF862, ZSCAN29, ZSCAN32, ZSWIM9
Column: 41467_2020_18758_MOESM5_ESM.xlsx-Supplementary_Data_2-Supplementary_Data_2_List_of_significant_omics_analytes_with_seasonality_effects
Caption: human molecular data, we leveraged the power of longitudinal multiomics data from profiling of **1**  Supplementary Data 1-16

Genes (765): ABCF2, ABI2, ABTB2, ACACB, ACAT1, ACVR2B, ADAM22, ADAMTS4, ADCY10, ADGRG2, ADGRV1, ADH4, ADRM1, AFTPH, AGAP3, AGPAT4, AGR2, AKAP14, AKAP19, AKAP7, ALDH1A3, ALPK2, ANK2, ANKAR, ANKFY1, ANKRD42, ANKRD61, ANTKMT, AP1M1, AP3B2, APBB1, APOB, ARFGAP1, ARID1B, ARIH2, ARK2N, ARSK, ASB8, ASCC3, ASPN, ATG4D, ATG9A, ATP13A2, ATP2B3, ATP6V1D, AWAT1, AZIN1, B3GALT2, B9D2, BAALC, BABAM2, BAD, BAIAP3, BARHL1, BCAM, BEND4, BMAL1, BNIPL, BRCA2, BRPF1, BRPF3, BSPRY, BTRC, BUD31, C15orf40, C2CD3, C2orf68, C6orf120, CA2, CABP4, CACNA1F, CACNA2D4, CACNB2, CACNB3, CACNG1, CACNG4, CACTIN, CALD1, CALHM1, CALHM6, CAMSAP1, CAMTA1, CAND2, CARM1, CBFA2T3, CBLB, CBX5, CBY1, CC2D1B, CCDC12, CCDC167, CCDC17, CCDC196, CCNC, CCNDBP1, CCNF, CCNK, CCR10, CCT3, CD160, CDAN1, CDC123, CDC27, CELSR3, CEP44, CEP85L, CFAP36, CFAP73, CFAP97, CGREF1, CHAD, CHRNA2, CHRNB2, CHUK, CIAO1, CIITA, CKMT2, CLASP1, CLIP3, CNNM2, CNRIP1, CNTNAP2, CNTRL, COA5, COA7, COG4, COL11A2, COL17A1, COL19A1, COL4A2, COL4A4, COL6A2, COL9A1, COQ8A, CPNE2, CPNE6, CPSF4L, CREB5, CRKL, CSMD2, CTBP2, CTSB, CUL1, CYB561A3, CYCS, CYP2A7, CYP3A4, CYP3A5, CYTH2, DALRD3, DCP1A, DDTL, DDX19B, DENND2D, DGKA, DGLUCY, DHRS4L2, DHX15, DHX33, DIABLO, DIO1, DLAT, DLGAP4, DMAP1, DMPK, DNAAF1, DNAH8, DNAL1, DNASE1, DNASE1L2, DOCK5, DOK6, DRC3, DSCAML1, DTHD1, DTNA, DUOX1, DVL3, DYNLT1, DYRK1A, DYSF, EBF1, EHD3, EHD4, EIF2B2, EIF2B4, EIF2S2, EIF4ENIF1, EIF5B, ELMO2, ELOVL2, EMSY, ENAH, ENDOG, ENKUR, ENTPD3, EPB41L1, EPG5, EPHX1, ERAP2, ERCC6L, ESYT1, EXTL2, F2R, FAIM, FAM168B, FAM234A, FAM90A1, FANCC, FANCD2OS, FARSA, FAS, FBRSL1, FBXL13, FBXL15, FBXO24, FBXO46, FCRL5, FGD1, FGFR1OP2, FHL2, FICD, FILIP1L, FKBP1A, FKBP4, FLOT2, FNDC5, FOSL1, FOXP4, FRMD5, FSD1L, FSIP2, FZD6, GABPB2, GATAD2A, GBP5, GDAP1L1, GIMAP1, GIPC3, GLDC, GLTPD2, GNA11, GNA12, GNA14, GNAO1, GNG13, GOLPH3L, GPANK1, GPR155, GPR179, GPR18, GPR34, GRAMD2B, GRID2IP, GRIN2D, GRPEL2, GSDME, GSE1, GTF3C3, HACD4, HBS1L, HDAC5, HECTD1, HECTD3, HEMGN, HIF1AN, HIF3A, HIP1, HIPK3, HIRA, HOXB2, HP, HRH2, HROB, HTRA2, HYAL2, IER5L, IFI44L, IFITM3, IFNAR1, IFNG, IFNW1, IFT57, IGF2BP2, IGSF9B, IL5, IMP3, IMPDH2, INTS1, INTS14, INTS3, INVS, IRS1, KALRN, KANK1, KATNA1, KATNIP, KBTBD4, KCMF1, KCNA6, KCNAB3, KCNH1, KCNH8, KCNJ10, KCNJ9, KCNMA1, KCNQ1, KCNQ3, KCTD4, KDM3A, KDM5B, KDM5C, KDM8, KIAA1143, KIAA1191, KLC2, KLF11, KLRD1, KNOP1, KRI1, KSR2, LCMT2, LDHAL6A, LIN54, LIX1L, LPAR6, LRCH1, LRR1, LRRC24, LRRC4B, LRRC8B, LRRN4, LUC7L2, LYG2, M1AP, MAB21L2, MACROD2, MACROH2A2, MAK, MAMDC2, MAP3K19, MAP3K20, MAP7D3, MAPRE3, MAVS, MBNL3, MCAM, MCUB, MCUR1, MDN1, ME3, MED11, MEGF11, MEGF8, MFSD2B, MFSD6, MKNK2, MLLT11, MMP21, MNS1, MON2, MORF4L1, MPG, MPL, MPPED2, MRFAP1, MROH8, MRPL38, MRPL43, MRPS7, MSL3, MTCP1, MTFR1, MYO5B, MYOM2, MYRIP, N4BP3, NAV2, NBEA, NCOR1, NDST1, NDUFB9, NDUFV2, NEDD9, NFATC1, NKIRAS1, NKPD1, NMNAT3, NMT1, NOS1, NRG4, NRXN3, NT5C, NTRK2, NTSR1, NUBP2, NUDT10, NUDT11, NUP155, NUP160, NUP210L, OAS3, OGN, OMD, OR52B6, OR5K2, ORAI1, OSMR, P2RX1, P2RX2, PALLD, PAPPA, PAQR3, PARP2, PARP6, PARP9, PATL2, PCGF3, PDIA3, PDPR, PDZD2, PEA15, PEAK1, PER1, PERM1, PEX10, PEX12, PEX2, PEX26, PEX39, PGGHG, PHC2, PHF1, PHF19, PHGR1, PHKG1, PI16, PIKFYVE, PIP5K1C, PISD, PITPNM2, PKD1, PKLR, PKMYT1, PLAT, PLD3, PLOD3, PLPP5, PLXDC1, PML, PNMA5, PNMA8B, POLD1, POM121, POP5, POU2F1, PPHLN1, PPP1R10, PPP1R12B, PPP2R1A, PPP2R3C, PPWD1, PRB1, PRB2, PRB4, PRDM11, PRDM16, PRDX1, PRDX2, PRH2, PRKCZ, PRKDC, PRPF40B, PRPH2, PRSS37, PSMC4, PSMF1, PTCHD1, PTEN, PTPN14, PTPN2, PTPRK, PWWP2A, PXMP2, PYGM, PYGO2, RAB5B, RAB6B, RAD51, RAD9A, RALGAPB, RAMAC, RANBP1, RANBP10, RANBP3, RAPGEF2, RASGRP3, RASIP1, RBL1, RBM4, RBM41, RCOR3, RECQL4, RERE, RET, REV3L, RFFL, RFPL1, RGS17, RGS2, RHOH, RMND1, RNF169, RNF25, RNF41, RNMT, RNPEPL1, ROCK2, RORA, RPGR, RSKR, RSU1, RTN4, RUNDC3B, SAMD11, SAMD4B, SART3, SATB2, SBK1, SCN3A, SCN3B, SCRN1, SDCBP, SEC16A, SEC22B, SEC31B, SEC61A1, SEC63, SENP8, SERAC1, SESN3, SETD9, SFRP4, SFXN3, SGMS1, SGPP1, SHQ1, SHTN1, SIGIRR, SIGLEC15, SIK2, SIK3, SIPA1L3, SIRT1, SKIL, SLAMF1, SLAMF8, SLC11A2, SLC16A11, SLC16A14, SLC16A6, SLC16A8, SLC22A23, SLC22A7, SLC23A2, SLC24A2, SLC25A12, SLC25A15, SLC25A3, SLC25A4, SLC29A2, SLC30A7, SLC30A9, SLC35B1, SLC35F4, SLC35G6, SLC37A2, SLC38A4, SLC39A7, SLC44A1, SLC4A1, SLC4A11, SLC52A1, SLC5A2, SLC60A1, SLC6A4, SLC8A3, SLC9A3, SLC9B2, SLCO3A1, SLFN13, SLIT3, SMAD4, SMARCC2, SMARCD1, SMIM18, SMIM3, SMPDL3B, SNAI3, SNAP23, SNAPC3, SNRPA, SNRPD1, SNU13, SNX22, SORCS2, SOX12, SP140, SP4, SPA17, SPATA2, SPDYE6, SPECC1L, SPMIP6, SPON1, SPOP, SPTBN5, SRMS, SRRM5, SRSF10, STAR, STARD3NL, STK11IP, STRBP, STRN3, SUFU, SULF2, SUPT6H, SYP, TACR1, TAGAP, TBC1D8, TCF7L1, TCF7L2, TDP1, TECPR2, TEDDM1, TELO2, TEX14, TEX2, TEX38, TFIP11, TGFB1I1, TGFBR1, THAP3, TIAM2, TICRR, TIGD7, TIMM9, TIMP3, TLCD1, TLR9, TMEM109, TMEM123, TMEM131, TMEM132D, TMEM139, TMEM150C, TMEM204, TMEM254, TMEM60, TMEM80, TNF, TNFRSF13B, TNFRSF1B, TNS1, TOMM34, TOMM70, TP53I11, TP53INP1, TRAFD1, TRAPPC4, TREML1, TREML2, TRIM26, TRIM46, TRIM54, TRIM58, TRIM62, TRIM65, TRIM66, TRIP10, TRMU, TSBP1, TSC22D4, TSFM, TSLIG2, TSNAXIP1, TSPAN1, TSPAN5, TSPEAR, TSPO2, TSPYL2, TTC1, TTYH1, TTYH3, TXNDC9, TYW1, U2AF1L4, UBA5, UBA7, UBE2K, UBE3B, UBFD1, UBN1, UBR2, UBXN6, UNC13A, USF3, USP14, USP5, USPL1, UTP20, VAV3, VEPH1, VIPR1, VKORC1L1, VN1R1, VPS35L, VPS4B, VSTM4, WDFY2, WDFY3, WDR19, WDR20, WDR55, WDR6, WDR88, WDR90, WNT3, WNT8B, XIAP, XPNPEP3, XPO5, YPEL2, ZAN, ZBTB8A, ZC3H4, ZDHHC17, ZKSCAN7, ZNF132, ZNF185, ZNF227, ZNF233, ZNF24, ZNF296, ZNF30, ZNF319, ZNF345, ZNF497, ZNF513, ZNF517, ZNF589, ZNF614, ZNF621, ZNF674, ZNF750, ZNF772, ZNF780B, ZNF829, ZNF837, ZNF862, ZSCAN29, ZSCAN32, ZSWIM9
Column: 41467_2020_18758_MOESM5_ESM.xlsx-Supplementary_Data_3-Supplementary_Data_3_List_of_omics_analytes_in_pattern_one_and_two
Caption: human molecular data, we leveraged the power of longitudinal multiomics data from profiling of **1**  Supplementary Data 1-16

Genes (49): BDNF, CCL2, CCL3, CCL4, CCL5, CCL7, CD40LG, CSF1, CSF2, CSF3, CXCL8, CXCL9, EGF, FASLG, FGF2, HGF, ICAM1, IFNB1, IFNG, IL10, IL13, IL15, IL17A, IL17F, IL18, IL1A, IL1B, IL2, IL21, IL22, IL27, IL31, IL4, IL5, IL6, IL7, IL9, KITLG, LIF, LTA, NGF, SERPINE1, TGFA, TGFB1, TNF, TNFSF10, VCAM1, VEGFA, VEGFD
Column: 41467_2020_18758_MOESM5_ESM.xlsx-Supplementary_Data_5-Supplementary_Data_5_List_of_molecules_profiled_by_luminex_assay
Caption: human molecular data, we leveraged the power of longitudinal multiomics data from profiling of **1**  Supplementary Data 1-16

Genes (14): CCL11, CCL2, CCL3, CCL4, CCL5, CCL7, CSF1, CSF2, CXCL1, CXCL10, CXCL8, CXCL9, RETN, SERPINE1
Column: 41467_2020_18758_MOESM5_ESM.xlsx-Supplementary_Data_5-Unnamed_1
Caption: human molecular data, we leveraged the power of longitudinal multiomics data from profiling of **1**  Supplementary Data 1-16

Genes (769): ABCF2, ABI2, ABTB2, ACACB, ACAT1, ACVR2B, ADAM22, ADAMTS4, ADCY10, ADGRG2, ADGRV1, ADH4, ADRM1, AFTPH, AGAP3, AGPAT4, AGR2, AKAP14, AKAP19, AKAP7, ALDH1A3, ALPK2, ANK2, ANKAR, ANKFY1, ANKRD42, ANKRD61, ANTKMT, AP1M1, AP3B2, APBB1, APOB, ARFGAP1, ARID1B, ARIH2, ARK2N, ARSK, ASB8, ASCC3, ASPN, ATG4D, ATG9A, ATP13A2, ATP2B3, ATP6V1D, AWAT1, AZIN1, B3GALT2, B9D2, BAALC, BABAM2, BAD, BAIAP3, BARHL1, BCAM, BEND4, BMAL1, BNIPL, BRCA2, BRPF1, BRPF3, BSPRY, BTRC, BUD31, C15orf40, C2CD3, C2orf68, C6orf120, CA2, CABP4, CACNA1F, CACNA2D4, CACNB2, CACNB3, CACNG1, CACNG4, CACTIN, CALD1, CALHM1, CALHM6, CAMSAP1, CAMTA1, CAND2, CARM1, CBFA2T3, CBLB, CBX5, CBY1, CC2D1B, CCDC12, CCDC167, CCDC17, CCDC196, CCL5, CCNC, CCNDBP1, CCNF, CCNK, CCR10, CCT3, CD160, CDAN1, CDC123, CDC27, CELSR3, CEP44, CEP85L, CFAP36, CFAP73, CFAP97, CGREF1, CHAD, CHRNA2, CHRNB2, CHUK, CIAO1, CIITA, CKMT2, CLASP1, CLIP3, CNNM2, CNRIP1, CNTNAP2, CNTRL, COA5, COA7, COG4, COL11A2, COL17A1, COL19A1, COL4A2, COL4A4, COL6A2, COL9A1, COQ8A, CPNE2, CPNE6, CPSF4L, CREB5, CRKL, CSF3, CSMD2, CTBP2, CTSB, CUL1, CYB561A3, CYCS, CYP2A7, CYP3A4, CYP3A5, CYTH2, DALRD3, DCP1A, DDTL, DDX19B, DENND2D, DGKA, DGLUCY, DHRS4L2, DHX15, DHX33, DIABLO, DIO1, DLAT, DLGAP4, DMAP1, DMPK, DNAAF1, DNAH8, DNAL1, DNASE1, DNASE1L2, DOCK5, DOK6, DRC3, DSCAML1, DTHD1, DTNA, DUOX1, DVL3, DYNLT1, DYRK1A, DYSF, EBF1, EHD3, EHD4, EIF2B2, EIF2B4, EIF2S2, EIF4ENIF1, EIF5B, ELMO2, ELOVL2, EMSY, ENAH, ENDOG, ENKUR, ENTPD3, EPB41L1, EPG5, EPHX1, ERAP2, ERCC6L, ESYT1, EXTL2, F2R, FAIM, FAM168B, FAM234A, FAM90A1, FANCC, FANCD2OS, FARSA, FAS, FBRSL1, FBXL13, FBXL15, FBXO24, FBXO46, FCRL5, FGD1, FGFR1OP2, FHL2, FICD, FILIP1L, FKBP1A, FKBP4, FLOT2, FNDC5, FOSL1, FOXP4, FRMD5, FSD1L, FSIP2, FZD6, GABPB2, GATAD2A, GBP5, GDAP1L1, GIMAP1, GIPC3, GLDC, GLTPD2, GNA11, GNA12, GNA14, GNAO1, GNG13, GOLPH3L, GPANK1, GPR155, GPR179, GPR18, GPR34, GRAMD2B, GRID2IP, GRIN2D, GRPEL2, GSDME, GSE1, GTF3C3, HACD4, HBS1L, HDAC5, HECTD1, HECTD3, HEMGN, HIF1AN, HIF3A, HIP1, HIPK3, HIRA, HOXB2, HP, HRH2, HROB, HTRA2, HYAL2, ICAM1, IER5L, IFI44L, IFITM3, IFNAR1, IFNG, IFNW1, IFT57, IGF2BP2, IGSF9B, IL21, IL5, IMP3, IMPDH2, INTS1, INTS14, INTS3, INVS, IRS1, KALRN, KANK1, KATNA1, KATNIP, KBTBD4, KCMF1, KCNA6, KCNAB3, KCNH1, KCNH8, KCNJ10, KCNJ9, KCNMA1, KCNQ1, KCNQ3, KCTD4, KDM3A, KDM5B, KDM5C, KDM8, KIAA1143, KIAA1191, KLC2, KLF11, KLRD1, KNOP1, KRI1, KSR2, LCMT2, LDHAL6A, LIN54, LIX1L, LPAR6, LRCH1, LRR1, LRRC24, LRRC4B, LRRC8B, LRRN4, LUC7L2, LYG2, M1AP, MAB21L2, MACROD2, MACROH2A2, MAK, MAMDC2, MAP3K19, MAP3K20, MAP7D3, MAPRE3, MAVS, MBNL3, MCAM, MCUB, MCUR1, MDN1, ME3, MED11, MEGF11, MEGF8, MFSD2B, MFSD6, MKNK2, MLLT11, MMP21, MNS1, MON2, MORF4L1, MPG, MPL, MPPED2, MRFAP1, MROH8, MRPL38, MRPL43, MRPS7, MSL3, MTCP1, MTFR1, MYO5B, MYOM2, MYRIP, N4BP3, NAV2, NBEA, NCOR1, NDST1, NDUFB9, NDUFV2, NEDD9, NFATC1, NKIRAS1, NKPD1, NMNAT3, NMT1, NOS1, NRG4, NRXN3, NT5C, NTRK2, NTSR1, NUBP2, NUDT10, NUDT11, NUP155, NUP160, NUP210L, OAS3, OGN, OMD, OR52B6, OR5K2, ORAI1, OSMR, P2RX1, P2RX2, PALLD, PAPPA, PAQR3, PARP2, PARP6, PARP9, PATL2, PCGF3, PDIA3, PDPR, PDZD2, PEA15, PEAK1, PER1, PERM1, PEX10, PEX12, PEX2, PEX26, PEX39, PGGHG, PHC2, PHF1, PHF19, PHGR1, PHKG1, PI16, PIKFYVE, PIP5K1C, PISD, PITPNM2, PKD1, PKLR, PKMYT1, PLAT, PLD3, PLOD3, PLPP5, PLXDC1, PML, PNMA5, PNMA8B, POLD1, POM121, POP5, POU2F1, PPHLN1, PPP1R10, PPP1R12B, PPP2R1A, PPP2R3C, PPWD1, PRB1, PRB2, PRB4, PRDM11, PRDM16, PRDX1, PRDX2, PRH2, PRKCZ, PRKDC, PRPF40B, PRPH2, PRSS37, PSMC4, PSMF1, PTCHD1, PTEN, PTPN14, PTPN2, PTPRK, PWWP2A, PXMP2, PYGM, PYGO2, RAB5B, RAB6B, RAD51, RAD9A, RALGAPB, RAMAC, RANBP1, RANBP10, RANBP3, RAPGEF2, RASGRP3, RASIP1, RBL1, RBM4, RBM41, RCOR3, RECQL4, RERE, RET, REV3L, RFFL, RFPL1, RGS17, RGS2, RHOH, RMND1, RNF169, RNF25, RNF41, RNMT, RNPEPL1, ROCK2, RORA, RPGR, RSKR, RSU1, RTN4, RUNDC3B, SAMD11, SAMD4B, SART3, SATB2, SBK1, SCN3A, SCN3B, SCRN1, SDCBP, SEC16A, SEC22B, SEC31B, SEC61A1, SEC63, SENP8, SERAC1, SESN3, SETD9, SFRP4, SFXN3, SGMS1, SGPP1, SHQ1, SHTN1, SIGIRR, SIGLEC15, SIK2, SIK3, SIPA1L3, SIRT1, SKIL, SLAMF1, SLAMF8, SLC11A2, SLC16A11, SLC16A14, SLC16A6, SLC16A8, SLC22A23, SLC22A7, SLC23A2, SLC24A2, SLC25A12, SLC25A15, SLC25A3, SLC25A4, SLC29A2, SLC30A7, SLC30A9, SLC35B1, SLC35F4, SLC35G6, SLC37A2, SLC38A4, SLC39A7, SLC44A1, SLC4A1, SLC4A11, SLC52A1, SLC5A2, SLC60A1, SLC6A4, SLC8A3, SLC9A3, SLC9B2, SLCO3A1, SLFN13, SLIT3, SMAD4, SMARCC2, SMARCD1, SMIM18, SMIM3, SMPDL3B, SNAI3, SNAP23, SNAPC3, SNRPA, SNRPD1, SNU13, SNX22, SORCS2, SOX12, SP140, SP4, SPA17, SPATA2, SPDYE6, SPECC1L, SPMIP6, SPON1, SPOP, SPTBN5, SRMS, SRRM5, SRSF10, STAR, STARD3NL, STK11IP, STRBP, STRN3, SUFU, SULF2, SUPT6H, SYP, TACR1, TAGAP, TBC1D8, TCF7L1, TCF7L2, TDP1, TECPR2, TEDDM1, TELO2, TEX14, TEX2, TEX38, TFIP11, TGFB1I1, TGFBR1, THAP3, TIAM2, TICRR, TIGD7, TIMM9, TIMP3, TLCD1, TLR9, TMEM109, TMEM123, TMEM131, TMEM132D, TMEM139, TMEM150C, TMEM204, TMEM254, TMEM60, TMEM80, TNF, TNFRSF13B, TNFRSF1B, TNS1, TOMM34, TOMM70, TP53I11, TP53INP1, TRAFD1, TRAPPC4, TREML1, TREML2, TRIM26, TRIM46, TRIM54, TRIM58, TRIM62, TRIM65, TRIM66, TRIP10, TRMU, TSBP1, TSC22D4, TSFM, TSLIG2, TSNAXIP1, TSPAN1, TSPAN5, TSPEAR, TSPO2, TSPYL2, TTC1, TTYH1, TTYH3, TXNDC9, TYW1, U2AF1L4, UBA5, UBA7, UBE2K, UBE3B, UBFD1, UBN1, UBR2, UBXN6, UNC13A, USF3, USP14, USP5, USPL1, UTP20, VAV3, VEPH1, VIPR1, VKORC1L1, VN1R1, VPS35L, VPS4B, VSTM4, WDFY2, WDFY3, WDR19, WDR20, WDR55, WDR6, WDR88, WDR90, WNT3, WNT8B, XIAP, XPNPEP3, XPO5, YPEL2, ZAN, ZBTB8A, ZC3H4, ZDHHC17, ZKSCAN7, ZNF132, ZNF185, ZNF227, ZNF233, ZNF24, ZNF296, ZNF30, ZNF319, ZNF345, ZNF497, ZNF513, ZNF517, ZNF589, ZNF614, ZNF621, ZNF674, ZNF750, ZNF772, ZNF780B, ZNF829, ZNF837, ZNF862, ZSCAN29, ZSCAN32, ZSWIM9
Column: 41467_2020_18758_MOESM5_ESM.xlsx-Supplementary_Data_7-Supplementary_Data_7_List_of_significant_host_omics_analytes_with_their_GAMM_coefficients
Caption: human molecular data, we leveraged the power of longitudinal multiomics data from profiling of **1**  Supplementary Data 1-16

Genes (148): A1BG, A1CF, A2M, A2ML1, AAGAB, AAK1, AAMDC, AAMP, AANAT, AARS1, AASDH, AATF, ABAT, ABCA1, ABCA12, ABCA2, ABCA3, ABCA4, ABCA7, ABCB4, ABCB6, ABCB8, ABCC1, ABCC10, ABCC3, ABCC4, ABCC6, ABCD1, ABCE1, ABCF1, ABCF2, ABCG1, ABHD1, ABHD11, ABHD12, ABHD12B, ABHD15, ABHD16A, ABHD16B, ABHD17A, ABHD2, ABHD8, ABI1, ABI2, ABI3, ABI3BP, ABL1, ABL2, ABLIM1, ABLIM3, ABR, ABRA, ABRACL, ABT1, ABTB2, ACAA1, ACAA2, ACACA, ACACB, ACAD11, ACAD8, ACADM, ACADVL, ACAN, ACAP1, ACAP2, ACAP3, ACAT1, ACAT2, ACBD3, ACBD4, ACBD5, ACBD6, ACD, ACIN1, ACKR4, ACLY, ACMSD, ACO1, ACO2, ACOT13, ACOT2, ACOT7, ACOT8, ACOT9, ACOX1, ACOX2, ACP2, ACP3, ACP4, ACP5, ACRBP, ACSBG1, ACSBG2, ACSF3, ACSL1, ACSL4, ACSL5, ACSM1, ACSM3, ACSS1, ACSS2, ACTA2, ACTB, ACTG1, ACTL10, ACTL6A, ACTL7A, ACTN1, ACTN3, ACTN4, ACTR10, ACTR1A, ACTR1B, ACTR2, ACTR3, ACTR3C, ACTR6, ACTRT3, ACVR2A, ACVR2B, ACYP2, ADA, ADAD2, ADAM10, ADAM12, ADAM15, ADAM17, ADAM19, ALB, APOL1, APOM, ATRN, C1R, CD5L, CEP290, CP, F13A1, F2, FCN3, GPT, HP, HPR, IGLL5, LMTK1, MAPDA, MASP2, PRXL2C
Column: 41467_2020_18758_MOESM5_ESM.xlsx-Supplementary_Data_11-Supplementary_Data_11_Physical_activities_diffrences_between_IR_and_IS_individuals
Caption: human molecular data, we leveraged the power of longitudinal multiomics data from profiling of **1**  Supplementary Data 1-16

Genes (135): ACSL1, AMMECR1, ANXA9, APCDD1, APOD, APOF, ARF1, ARID3A, ATRX, BAIAP2L2, BBLN, BCL9L, BHLHE41, C1QTNF7, C6orf62, C7, CCT8, CD68, CDKN2D, CLK1, CNN2, CTDSPL2, CUL3, CXCL17, DBN1, DCAF15, DDX60L, DIPK2B, ELF2, EML2, EPM2A, ERCC5, EXOC3L1, EXOSC4, F13A1, FAM32A, FAM3C, FAM43A, FBXO11, FNDC11, FOSL2, GPATCH8, GPBAR1, GPD2, GPR27, GPS2, IAH1, IARS2, IFI30, IGLL5, IL1RAP, IL2RB, IL4, IRAK1, IST1, KANTR, KCNK6, KLHL11, KRIT1, KRT17, LAPTM5, LDB3, LIN28A, LRRC8C, MAP3K12, MARF1, MED12L, MKRN1, MKX, MXD3, MYBBP1A, NAAA, NFKBIZ, NOAZFP, NSRP1, NUDT16, OS9, OVCH1, PEAK1, PGK1, PGM1, PHF10, PHLDB3, PI16, PIK3IP1, PIN4, PIP5KL1, PLP2, PROSER1, PSEN1, PTPRB, PURB, RAP2C, RAPGEF5, RBMXL1, RDH13, RFX5, RGS2, RP9, RPL27A, RPS19BP1, RPS2, RTF2, S100A9, SANBR, SDR39U1, SECISBP2, SLCO3A1, SLU7, SNU13, SSBP1, STAP1, SYNGR2, TET3, THAP1, THBS2, THYN1, TIMM23, TMBIM4, TMEM18, TRIO, TTC31, TUBA3D, TWF1, TXNDC15, TXNRD1, UTY, VPS29, VPS45, VTI1B, WBP4, ZAP70, ZDHHC18, ZFP36, ZNF10
Column: 41467_2020_18758_MOESM5_ESM.xlsx-Supplementary_Data_12-Supplementary_Data_12_Significant_time_intervals_of_differentially_abundant_expressed_omics_features_between_IR_IS
Caption: human molecular data, we leveraged the power of longitudinal multiomics data from profiling of **1**  Supplementary Data 1-16

Paper: PMC7529769
